Paper: PMC11979354
Gene lists read by software from the paper's tables and supplementary files (Rummagene). Names were converted to human gene symbols, whatever the organism studied; row order is not kept.

Column: TCA-16-e70062-s001.docx-2-Gene_name
Genes (8): ACTG2, ACTL8, CALB2, IGFBP5, LRRC15, LY6K, SPTB, TAGLN

Column: TCA-16-e70062-s001.docx-3-Gene_name
Genes (10): ABCG1, CSAG3, EGR1, FA2H, IFITM1, NPNT, PI16, RAET1L, RSAD2, ZNF804A

Column: TCA-16-e70062-s001.docx-4-Gene_name
Genes (9): E2F1, E2F2, E2F3, E2F4, E2F5, E2F6, E2F7, E2F8, TP53
